Paper: PMC7203460
Source: Rummagene, which extracts columns of genes from supplementary tables. Genes are given as human symbols even where the study used another organism, and not in the table's order.

Column: Table_2.xlsx-Sheet1-Unnamed_8; Table_2.xlsx-Sheet1-Unnamed_16
Caption: analysis. The topological parameters of all the nodes in the module network were calculated (**Supplementary Table 2**)  Click here for additional data file
Genes (102): CD2 HCK HLA-DPA1 CORO1A MS4A6A ICAM1 EVI2A SLC15A3 C1orf162 FCER1G LCP2 CYTIP HMOX1 IL10RA TRAT1 GIMAP4 EVI2B CD48 CCL5 CTSL CD53 DRAM1 APOC1 CD37 FLI1 CYBB GIMAP6 HLA-DMA GPR171 CHI3L1 CCR1 CXCL13 IL4I1 SLC31A2 CD163 FCGR3B TLR1 FCGR2B CPVL CD8A HLA-DMB IL7R C1QB CLEC4A SLA LPXN ITGB2 FPR3 VSIG4 ITGAL CSF1R THEMIS2 ITK NCF2 ARHGAP30 FCGR2C IGSF6 APOBEC3G C1QC GIMAP8 TYROBP LY96 HLA-DPB1 CXCL9 MRC1 SELL GPR65 RASGRP1 FGL2 MNDA GZMK CD300A CTSD ADA2 LAPTM5 C3AR1 GIMAP7 CLIC2 CCL4 RGS18 CD69 C1QA ALOX5AP LCP1 GLIPR2 MPEG1 HCLS1 CD14 TFEC PRKCB HLA-DRA CCL8 CSF2RB CD84 MS4A4A TNFSF13B TREM2 ADGRE2 NCOR2 CHST11 ACP5 SAMSN1
